Paper: PMC11695219
Gene lists read by software from the paper's tables and supplementary files (Rummagene). Names were converted to human gene symbols, whatever the organism studied; row order is not kept.

Column: Table1.xlsx-S1-curated_RNA_fusions-Gene1
Genes (6): BICC1, DNM1, FGFR2, KLK2, SMN1, VCL

Column: Table1.xlsx-S1-curated_RNA_fusions-Gene2
Genes (17): AP1M1, ATE1, BICC1, CASP7, CCDC186, CCDC6, CTNNA3, EIF4A2, ENPP2, FAM76A, FGFR2, FRK, OFD1, SHTN1, SMN1, TACC2, USP10

Column: Table1.xlsx-S2-cBioPortal-Gene_1
Genes (23): BICC1, CCAR2, CEP112, CTNNA3, DNM1, FAM13C, FGFR2, KIAA1217, L3MBTL4, MARVELD3, MYOF, NOL4, NRAP, NRBF2, PHC1, PLPP4, REEP3, RIF1, ROCK1, SHC2, SMN1, SORBS1, VCL

Column: Table1.xlsx-S2-cBioPortal-Gene_2
Genes (61): ACACA, AFF3, AHCYL1, AP1M1, ARHGAP24, ATAD1, ATP9B, BEND3, BET1, BICC1, BTBD16, CASP7, CCAR2, CCDC186, CCDC6, CEP112, CEP83, CFAP57, CNBD1, CPQ, CTNNA3, EEA1, EIF2B5, EIF4A2, ENPP2, ERICH6B, FAM53B, FAM76A, FGFR2, FRK, GBE1, INA, KCNH7, KIF14, LAMC1, LSM11, MATR3, MTUS2, NRAP, OFD1, PHLDB2, PIBF1, POC1B, PPHLN1, PPP1R21, PRDX3, RAB29, RABGAP1L, RASAL2, RNF41, SHTN1, SLC9A1, SMN1, TACC2, TFEC, TNIP1, TRIM15, TXLNA, USP10, VTI1A, WAC
